Paper: PMC9301569
Source: Rummagene, which extracts columns of genes from supplementary tables. Genes are given as human symbols even where the study used another organism, and not in the table's order.

Column: Data_Sheet_1.DOCX-0-Target
Caption: Quantitative PCR (qPCR) was performed in a CFX-384 Real-Time PCR system (Bio-Rad) using primers (**Supplementary Table 1**)  Click here for additional data file
Genes (137): BCL2, COL1A1, HOXA2, AIM2, RIPK1, DLG4, ATG16L1, EN1, EGFR, KCNC2, NKX2-2, KCNC1, ATG2B, TUBB3, CXCL8, ATG5, BIRC5, BCL2L10, CAMK2A, NFKB1, TRAF6, TRAF3, BECN1, GFAP, PARP9, NOD2, ATG12, TLR2, DAPK1, TAB1, IL17A, GRIN1, MAPK1, NOD1, NFE2L2, TRAF1, POU3F2, TBP, BIRC2, HOXA3, NGF, ELK1, NR4A2, BIRC3, NLRP3, NLRX1, IL1A, TH, ATG7, CASP8, ATG16L2, ADIPOR2, ATG3, MEFV, BAX, ATG2A, CASP1, DTX3L, SLC17A6, RELA, MAP1LC3C, SYN1, TRAF2, DAPK2, RNF146, GAD2, IL1B, RELB, SOD2, TLR4, MFRP, NKX6-1, TRAF5, RIPK2, TNFSF14, THY1, SLC6A12, NAIP, MYD88, STAT1, FOXO3, OLIG2, NLRC5, SIRT1, IL18, FAS, GRIA1, NCAM1, ADIPOR1, TNF, MAP2, CASP7, BAD, NEUROD1, CCL5, CXCL12, GAPDH, MBP, AKT1, IL6, SOD1, NLRC4, ATG9B, FOXO1, BID, PLP1, GAD1, FOXG1, FADD, NEUROD2, TGFB1, TAB2, ATG9A, CXCL2, ATIC, MAP1LC3B, PHB1, SOX2, MAP1LC3A, TFRC, DKK3, HOXB2, REL, GRIN2A, HES5, IRAK1, SLC17A7, CASP3, SQSTM1, XIAP, ATG10, PYCARD, ASCL1, IL23A, MAPK3, GRIA2, APAF1
